Paper: PMC11705766
Source: Rummagene, which extracts columns of genes from supplementary tables. Genes are given as human symbols even where the study used another organism, and not in the table's order.

Column: main.nxml--Target
Genes (15): CDH1, PDX1, OLFM4, AXIN2, LGR5, ALB, INS, RPL19, CYP3A4, GAPDH, ABCB11, MUC2, SOX9, KRT19, SLC10A1

Column: mmc2.pdf-30-Unnamed_0
Genes (6): AXIN2, PDX1, ABCB11, SOX9, OLFM4, MUC2
